Source: Rummagene, which extracts columns of genes from supplementary tables. Genes are given as human symbols even where the study used another organism, and not in the table's order.

Genes (12): ABLIM1, SLIT2, UBAC2, ODAD4, DOCK9, EXTL2, GFI1, COXFA4, DNAJC7, MEP1B, ELMO1, UBASH3B
Column: srep00770.nxml--Gene
Caption: (hg18; NCBI Build 36.1), and the nearest RefSeq gene to each are listed in **Table 2**  Top SNPs from association analysis using UK GWAS dataGFI1EXTL2ZPLD1, ALCAMSLIT2NDUFA4ELMO1ABLIM1UBASH3BDOCK9UBAC2TTC25DNAJC7MEP1B

Paper: PMC3480808
